Gene lists read by software from the paper's tables and supplementary files (Rummagene). Names were converted to human gene symbols, whatever the organism studied; row order is not kept.

Genes (7): ATP5PF, F2, F3, F5, F7, F8, F9
Column: Table_1.docx-0-Family_ID

Paper: PMC13547267
